Paper: PMC3925974
Gene lists read by software from the paper's tables and supplementary files (Rummagene). Names were converted to human gene symbols, whatever the organism studied; row order is not kept.

Column: v1.xml-Table_I-Gene
Genes (32): BCOR CDH1 CHD7 CHRNG COL2A1 DHODH FGFR1 FGFR2 FLNA FOXE1 GLI2 GLI3 IRF6 MID1 MSX1 NECTIN1 NIPBL OFD1 PHF8 PTCH1 RIPK4 SATB2 SHH SIX3 SOX9 TBX1 TBX22 TCOF1 TFAP2A TP63 TWIST1 WNT3

Column: v1.xml-Table_II-Candidate_Gene_in_Region
Genes (10): ARHGAP29 EPHA3 IRF6 MAFB NOG PAX7 SPRY2 THADA TPM1 VAX1
